Paper: PMC3982818
Gene lists read by software from the paper's tables and supplementary files (Rummagene). Names were converted to human gene symbols, whatever the organism studied; row order is not kept.

Column: jvms-76-301.nxml--Gene
Caption: for reference genes and genes of interest, including their optimum temperatures, are listed in **Table 2**  Primers Used for qRT-PCRGUSBRTBPVEGF-AVEGFR-1VEGFR-2VEGFR-3PDGF-BPDGFR-βEGFTGF-αHB-EGFEGFRHGFMETIGF1IGF1RIGF2RAng-2Tie2
Genes (11): EGF, EGFR, FLT1, FLT4, GUSB, HGF, IGF1, IGF1R, IGF2R, MET, TBP
